Paper: PMC10947778
Source: Rummagene, which extracts columns of genes from supplementary tables. Genes are given as human symbols even where the study used another organism, and not in the table's order.

Column: nihms-460751.nxml-Table_1-Unnamed_0
Genes (6): SLC26A11, SLC26A3, SLC26A4, SLC26A6, SLC26A7, SLC26A9
